Paper: PMC13690961 (part 1 of 2)
Source: Rummagene, which extracts columns of genes from supplementary tables. Genes are given as human symbols even where the study used another organism, and not in the table's order.

Column: Table1.xlsx-markers_top50-Unnamed_6
Genes (941): A2M, A2ML1, AAK1, ACAP1, ACSL4, ACTA1, ACTA2, ACTC1, ADAM28, ADAMTS1, ADCY4, ADCYAP1, ADH1C, ADH7, AEBP1, AFF3, AGR2, AGR3, AIF1, AKAP12, AKNA, AKR1B10, AKR1C1, AKR1C2, AKR1C3, ALDH3A1, ALOX5, ALOX5AP, ANG, ANKRD1, ANKRD28, ANKRD44, APOBEC2, APOBEC3A, APOBEC3G, APOC1, APOD, AQP1, AQP5, ARHGAP29, ARHGDIB, ARHGEF10, ASCL2, ASF1B, ASPM, ATM, ATP1B1, ATP6V1B1, ATP8B2, AURKB, AZGP1, B4GALNT3, BACC1, BANK1, BARX2, BATF, BCAM, BCL11A, BCL11B, BCL2A1, BEX2, BGN, BHLHE41, BIRC5, BLK, BOLA2, BPIFB1, BPIFB2, BTK, C11orf96, C19orf33, C1QA, C1QB, C1QC, C1QTNF1, C1R, C1S, C1orf162, C2CD4B, C5AR1, C6orf58, CA2, CA9, CALB2, CALCRL, CALML3, CALML5, CAMK4, CAPNS2, CASQ2, CATSPER1, CAV1, CBR3, CCDC34, CCDC80, CCL2, CCL28, CCL3, CCL4, CCL4L2, CCL5, CCNA2, CCNB1, CCNB2, CCR4, CCR6, CCR7, CCR8, CD14, CD19, CD2, CD22, CD247, CD248, CD27, CD28, CD34, CD37, CD38, CD3D, CD3E, CD3G, CD4, CD48, CD5, CD52, CD6, CD68, CD69, CD7, CD72, CD79A, CD79B, CD86, CD8A, CD8B, CD93, CD96, CDA, CDC14A, CDC20, CDC42EP5, CDCA3, CDCA4, CDCA5, CDCA8, CDH5, CDK1, CDKN1C, CDKN3, CDSN, CDT1, CEACAM6, CENPA, CENPF, CENPH, CENPK, CENPM, CENPN, CENPW, CEP55, CFI, CGREF1, CHGB, CHRNA1, CHST9, CIITA, CKM, CKMT1A, CKMT1B, CKS1B, CLCA2, CLDN10, CLDN3, CLDN5, CLEC14A, CLEC2D, CLEC4A, CLEC4C, CLIC3, CLSPN, CLU, CMA1, CNFN, CNN1, CNRIP1, COL12A1, COL14A1, COL15A1, COL17A1, COL1A1, COL1A2, COL3A1, COL4A1, COL4A2, COL5A1, COL5A2, COL6A1, COL6A2, COL6A3, COL7A1, COL9A3, COX4I2, COX6A2, COX7A1, COXFA4L2, COXFA4L3, CP, CPA3, CPE, CPNE5, CPVL, CRABP2, CRCT1, CREB3L1, CREB3L4, CRELD2, CRIP2, CRISP3, CRISPLD2, CRNN, CRTAM, CRYM, CSF1, CSF1R, CSF2RB, CSRP3, CST6, CST7, CSTA, CTHRC1, CTLA4, CTSG, CTSK, CTSW, CTTNBP2, CXCL1, CXCL13, CXCL14, CXCL2, CXCL3, CXCR3, CXCR4, CXCR6, CYBB, CYTIP, CYYR1, DAPL1, DBNDD2, DCN, DEFB1, DEFB4A, DENND2D, DERL3, DES, DHFR, DIO2, DLGAP5, DLK2, DMBT1, DMRTA1, DNAJB9, DNASE1L3, DPT, DRD4, DSC3, DSG3, DSP, DST, DTYMK, DUSP4, EAF2, EBF1, ECE2, ECSCR, EDNRA, EEF1G, EFEMP1, EFEMP2, EFHD1, EGFL7, ELF3, EMCN, ENG, ENO3, ENTPD8, ERLEC1, ESAM, ETS1, EVI2B, EVL, F12, F13A1, F3, FABP5, FABP6, FAM167B, FAM25A, FAM3B, FAM3D, FAP, FASLG, FBLN2, FBXO2, FCER1A, FCER1G, FCER2, FCGR2A, FCGR2B, FCGR3A, FCHSD2, FCRL1, FCRL2, FCRL5, FCRLA, FDCSP, FEN1, FGFBP1, FGL2, FHL1, FILIP1L, FJX1, FKBP11, FMO2, FMOD, FN1, FOLR1, FOLR3, FOXC1, FOXM1, FOXP3, FOXQ1, FPR1, FPR3, FRZB, FSTL1, FUOM, FXYD1, FXYD2, FXYD3, FYN, G0S2, GAGE2A, GALC, GALNT12, GAPT, GAS1, GATA2, GATA3, GBP6, GCSAML, GDF15, GGT5, GIMAP1, GIMAP2, GIMAP4, GIMAP5, GIMAP7, GINS2, GJA1, GJA4, GJB2, GJB3, GJB5, GJB6, GLRX, GLYATL2, GMDS, GMFG, GMNN, GMPR, GNG10, GNG11, GNG2, GNG7, GNLY, GOLM1, GPM6A, GPNMB, GPR171, GPR183, GPR87, GPRC5C, GPRIN3, GPX2, GSTA4, GTSE1, GZMA, GZMB, GZMH, GZMK, GZMM, HCK, HCST, HDC, HES6, HLA-DMB, HLA-DOB, HLA-DQA1, HLA-DQB1, HMGB2, HMGB3, HMGCS2, HMMR, HOXB7, HPGD, HPGDS, HSD11B2, HSH2D, HSPB2, HSPB3, HSPB7, HSPG2, HVCN1, HYAL2, ICAM2, ICOS, ID4, IFI30, IFNG, IGFBP2, IGFBP3, IGFBP4, IGFBP6, IGFBP7, IGFL2, IGFLR1, IGSF6, IKZF1, IL16, IL1A, IL1B, IL1RN, IL20RB, IL2RA, IL2RG, IL32, IL33, IL33R, IL36RN, IL3RA, IL4I1, IL7R, INPP4B, IPCEF1, IRF4, IRF7, IRF8, IRX3, ISLR, ITGAL, ITK, ITM2A, ITM2C, IVL, JAM2, JSRP1, JUP, KCNN3, KDELR3, KHDC1L, KIFC1, KIFC2, KIR2DL4, KIT, KLHL41, KLK1, KLK10, KLK12, KLK5, KLK7, KLK8, KLRC1, KLRC2, KLRD1, KLRK1, KRT1, KRT13, KRT14, KRT15, KRT16, KRT17, KRT18, KRT19, KRT5, KRT6A, KRT6B, KRT6C, KRT7, KRT75, KRT8, KRT80, KRTCAP3, KRTDAP, LAD1, LAG3, LAIR2, LAMC2, LAMP5, LAT, LAT2, LCE3D, LCE3E, LCK, LCN2, LDB2, LEF1, LGALS2, LGALS7, LGALS7B, LILRA4, LILRB4, LIME1, LMNB1, LMOD1, LRRC26, LST1, LTB, LTC4S, LTF, LUM, LY6D, LY6G6C, LY86, LY96, LYL1, LYNX1, LYPD3, LYPD5, LYZ, MAD2L1, MAGEH1, MAL2, MALL, MAOB, MAP1A, MAP1B, MB, MCAM, MDFI, MEF2B, MEF2C, MEI1, MEIS2, MFAP2, MFAP4, MGP, MKI67, MLLT6, MLPH, MMP1, MMP2, MMP3, MMP7, MMRN2, MND1, MNDA, MPEG1, MRC1, MRPS17, MRPS24, MS4A1, MS4A2, MS4A6A, MS4A7, MT1E, MT1G, MUC1, MUC5B, MUC7, MUSTN1, MXRA8, MYBL2, MYBPC2, MYBPH, MYCT1, MYF6, MYH11, MYL1, MYL2, MYL9, MYLK, MYO1B, MYOG, MYOT, MZB1, NCAPG, NCCRP1, NCF1, NCF2, NCOA7, NDC80, NEB, NEXN, NFIB, NHERF2, NKG7, NKX2-3, NKX3-1, NME2, NMU, NNMT, NPDC1, NPPC, NQO1, NR2F2, NR4A3, NSG1, NTRK1, NUDT2, NUDT8, NUF2, NUSAP1, ODAM, OLFML3, OLR1, OPN3, ORC6, P2RX1, P2RX5, P2RY14, P2RY6, PABPC4, PAM16, PAPSS2, PARP15, PARP8, PAX5, PBK, PBX4, PBXIP1, PCOLCE, PDE3B, PDGFA, PDGFRB, PDK1, PDLIM3, PDPN, PDZK1IP1, PECAM1, PERP, PFN2, PHF19, PHLDA2, PI3, PIGR, PILRA, PIM2, PIP, PITX1, PKP1, PKP2, PKP3, PLA2G2A, PLA2G7, PLAC8, PLAC9, PLAT, PLAU, PLAUR, PLD4, PLEK, PLEK2, PLGRKT, PLN, PLTP, PLVAP, PMP22, PNOC, PODXL, POSTN, POU2AF1, POU2F2, POU3F1, PPARGC1A, PPP1R14A, PPP1R14C, PPP1R27, PRC1, PRDX4, PRF1, PRG2, PRKCB, PRR4, PRR9, PRRX1, PRSS3, PSMA6, PTCRA, PTGDS, PTGR1, PTGS1, PTGS2, PTHLH, PTN, PTP4A3, PTPN22, PTPRB, PTPRC, PXDC1, RAB25, RAB30, RAB38, RAD51AP1, RALGPS2, RAMP1, RAMP2, RAMP3, RAPGEF6, RARRES1, RARRES2, RASD1, RASGRP2, RASIP1, RASSF6, RBL2, RBP1, RCN3, RENBP, RERG, RGS1, RGS13, RGS2, RGS5, RHCG, RHOD, RHOH, RHOJ, RHOV, RNASE1, RNASE4, RNASE6, RNASEH2A, RNF125, RPP25L, RRAD, RRM2, RTKN2, RUNX3, S100A1, S100A12, S100A14, S100A2, S100A7, S100A8, S100A9, SAA1, SBSN, SCEL, SCGB2A1, SCGB3A1, SCML4, SCPEP1, SCT, SDC1, SDF2L1, SDR9C7, SEC11C, SEL1L, SELE, SELL, SEMA7A, SERPINA1, SERPINB13, SERPINB3, SERPINB5, SERPINE1, SERPINF1, SERPING1, SFN, SFRP1, SFRP2, SGCA, SH2D2A, SHD, SIGLEC6, SIRPG, SIT1, SKAP1, SLA2, SLAMF7, SLC12A2, SLC15A4, SLC16A1, SLC18A2, SLC26A2, SLC2A1, SLC2A10, SLC2A3, SLC44A4, SLC45A3, SLCO1B3, SLCO2A1, SLITRK6, SLN, SLPI, SLURP1, SMC2, SMCHD1, SMIM1, SMOC2, SMPD3, SMPX, SOD3, SORBS2, SOX15, SOX18, SOX9, SPAG4, SPARC, SPARCL1, SPC25, SPDEF, SPESP1, SPI1, SPIB, SPINK5, SPN, SPOCK2, SPRR1A, SPRR1B, SPRR2A, SPRR2B, SPRR2D, SPRR2E, SPRR2G, SPRR3, SRGN, ST6GAL1, STAP2, STAT4, STATH, STMN1, SULT2B1, SVOPL, SYNPO2, SYTL3, SYVN1, TAGLN, TCAP, TCF7, TCL1A, TCN1, TFCP2L1, TFF1, TFF3, TGFB1I1, TGM1, TGM3, THBS2, THEMIS2, THY1, TIE1, TIGIT, TIMP1, TIMP2, TIMP3, TK1, TLR10, TMC5, TMEM176A, TMEM176B, TMEM178A, TMEM213, TMEM40, TMEM54, TMEM61, TMEM79, TNFAIP6, TNFRSF13B, TNFRSF13C, TNFRSF17, TNFRSF18, TNFRSF1B, TNFRSF4, TNFSF13B, TNNC1, TNNC2, TNNI1, TNNI2, TNNT1, TNNT3, TNRC6C, TNS4, TOMM6, TOP2A, TOR3A, TP53AIP1, TP53INP1, TPM2, TPSAB1, TPSB2, TPSD1, TPX2, TRABD2A, TRAF3IP3, TRAPPC5, TRAT1, TRDN, TREM2, TRIM29, TRIM47, TRIM54, TRIP13, TROAP, TSC22D1, TSC22D3, TSPAN1, TSPAN13, TSPAN8, TSPYL2, TTN, TUBB3, TUSC1, TWIST1, TWIST2, TXK, TXNDC11, TXNDC15, TXNDC5, TYMS, TYROBP, UBE2C, UBE2T, VCAN, VEGFC, VPREB3, VSIG2, VSNL1, VWA5A, VWF, WFDC2, XBP1, XCL2, ZAP70, ZBP1, ZFAT, ZG16B, ZNF750, ZNF831, ZWINT

Column: Table2.xlsx-Sheet1-Unnamed_1
Genes (50): ARHGDIB, ATP6V0C, C12orf57, CCL5, CD3D, CD7, CD74, COX8A, CRIP1, CST7, CUTA, CXCR4, DNPH1, DUSP2, EMP3, ERH, FTH1, FTL, HCST, HLA-DRB1, IFITM1, IFITM2, JUNB, LDHB, MIF, MT1E, MT1X, MT2A, NDUFA1, NDUFA6, NDUFAB1, NDUFB7, NDUFS5, NICOL1, NME2, OST4, PPDPF, RGCC, RPL17, RPL22L1, S100A10, S100A4, S100A6, SOCS1, SRGN, TRMT112, TXN, UXT, VIM, ZFP36

Column: Table2.xlsx-Sheet1-Unnamed_2
Genes (50): ABRACL, ARHGDIB, BANF1, CD74, CKLF, CKS1B, CKS2, COX8A, CRIP1, CYC1, DAD1, EID1, FTH1, FTL, GABARAP, GMFG, GPX4, HIGD2A, HLA-DRA, HLA-DRB1, HMGB2, LSM2, LSM7, LY6E, MAGOH, MIF, MRPS24, MRPS34, MT2A, NDUFA1, NDUFB10, NDUFS6, NHP2, NME2, NUDT1, OST4, PCNA, POP7, PPDPF, PSMB3, PSMB9, RAC2, RNASEK, S100A10, S100A4, S100A6, SSNA1, TYMS, VIM, WDR83OS

Column: Table2.xlsx-Sheet1-Unnamed_3
Genes (50): ANXA1, BANF1, BST2, C12orf57, C19orf33, CCDC85B, CD74, CEBPD, COX8A, CXCL14, DUSP1, ERH, FABP5, FOS, FOSB, FTH1, FTL, GPX4, HSPA1A, HSPB1, ID1, IER3, IFI27, IFITM1, IFITM3, ISG15, JUNB, KRT14, KRT17, KRT19, KRT5, LGALS7B, MIF, MT1E, MT1X, MT2A, NDUFA1, NDUFB7, NDUFS5, NME2, OST4, PPDPF, RPL22L1, S100A10, S100A2, S100A6, SERTAD1, SFN, TXN, ZFP36

Column: Table2.xlsx-Sheet1-Unnamed_4
Genes (49): ANKRD37, BTG2, C12orf57, CCDC85B, CD74, CITED2, CRIP1, CXCR4, DUSP1, EEF1G, FOS, FOSB, FTH1, FTL, GADD45B, HSPA1A, HSPA1B, HSPB1, IER2, IER3, IFI27L2, IFI30, IFITM1, ISG15, JUNB, JUND, LGALS1, MIF, MZB1, NDUFA1, NDUFB7, NDUFS5, NFKBIA, NME2, PPDPF, PPP1R15A, RGCC, RGS1, RHOB, ROMO1, RPL17, RPL22L1, S100A6, SAMSN1, SDF2L1, SSNA1, TXNIP, VIM, ZFP36

Column: Table2.xlsx-Sheet1-Unnamed_5
Genes (50): ANXA1, AQP3, ATP6V1F, BST2, C19orf33, CALML3, CD24, CDKN2A, COX8A, CSTA, CSTB, FABP5, FTH1, HSPB1, IFI27, IFITM3, ISG15, KRT13, KRT14, KRT16, KRT17, KRT5, KRT6A, KRT6B, KRT6C, LGALS7, LGALS7B, LY6D, MIF, MT1X, NDUFB7, NDUFS5, OST4, PHLDA2, PPDPF, RHOD, ROMO1, RPL17, S100A10, S100A14, S100A2, S100A6, S100A7, S100A8, S100A9, SFN, SLPI, SNRPC, TOMM6, TXN

Column: Table2.xlsx-Sheet1-Unnamed_6
Genes (50): CEBPB, CEBPD, CHCHD10, COX8A, CRABP2, DAD1, DUSP1, EGR1, EID3, ERH, FABP5, FOS, FTH1, FTL, GPX2, HES1, HSPB1, IFI27, IFI6, JUNB, KRT17, KRT19, KRT5, LAMTOR2, LY6D, LY6E, LYPD3, MDK, MIF, MT1X, MT2A, NDUFS5, NDUFS6, NENF, NFKBIA, OST4, PHLDA2, PPDPF, PPP1R15A, ROMO1, S100A10, S100A14, S100A2, S100A6, S100A8, S100A9, SFN, TM4SF1, TXN, ZFP36

Column: Table2.xlsx-Sheet1-Unnamed_7
Genes (50): ANP32B, BIRC5, CKS1B, COX8A, CYC1, DAD1, DUSP1, EID1, ERH, FABP5, FTH1, FTL, GGCT, GPX2, HMGA1, HMGB2, HSPB1, IFI27, IFITM3, KRT17, LDHB, LGALS1, LY6E, MIF, MRPL12, MT1X, MT2A, NDUFB10, NDUFB7, NDUFS5, NENF, NME2, OST4, PFDN2, PLP2, POLR2I, PPP1R14B, PSMB3, PTMS, PTTG1, S100A10, S100A2, S100A6, SNRPC, SRM, TK1, TRMT112, TXN, WDR83OS, YEATS4

Column: Table2.xlsx-Sheet1-Unnamed_8
Genes (50): BANF1, CALML3, CEBPB, COX8A, COXFA4L2, DAD1, FTH1, FTL, HCFC1R1, HSPB1, IFI27, IFITM3, IGFBP3, JUNB, KRT14, KRT17, KRT6A, LAMB3, LGALS1, LY6E, MDK, MIF, MRPL14, MRPL41, MT1E, MT1X, MT2A, MYL9, NDUFA1, OST4, OSTC, PFDN2, PLEK2, PLP2, PPDPF, PPP1R14B, PTHLH, RBP1, ROMO1, S100A10, S100A14, S100A2, S100A6, SERPINE1, SFN, TNFRSF12A, TNNT1, TRMT112, TXN, ZFP36

Column: Table2.xlsx-Sheet1-Unnamed_9
Genes (50): ATP1B3, CALML3, CHCHD10, COX8A, CRIP1, CXCL14, DUSP1, ERH, FABP5, FOS, FTH1, FTL, GPX2, HSPB1, ID1, IFI27, IFI6, IFITM3, JUNB, KRT14, KRT17, KRT19, KRT5, KRT6A, LGALS1, LY6E, MDK, MIF, MT1X, MT2A, NDUFA6, NDUFB10, NDUFS5, NDUFS6, NFKBIA, OST4, PPDPF, PRDX4, PSMB3, ROMO1, RPL17, RPL22L1, S100A10, S100A2, S100A6, SFN, TM4SF1, TRMT112, TXN, ZFP36

Column: Table2.xlsx-Sheet1-Unnamed_10
Genes (50): CALML3, CEBPB, CEBPD, COX8A, COXFA4L2, DUSP1, EGR1, ERH, FABP4, FABP5, FOS, FTH1, FTL, GJB2, GPX2, HSPB1, IFI27, IFI6, IFITM3, JUNB, KRT14, KRT17, KRT19, KRT5, KRT6A, LGALS1, LGALS7, MDK, MIF, MT1E, MT1X, MT2A, NDUFB6, OST4, PDZK1IP1, PPDPF, PPP1R14B, RPL17, S100A10, S100A2, S100A6, S100A8, S100A9, SERPINB3, SF3B5, SFN, TM4SF1, TRMT112, TXN, TXNIP

Column: Table2.xlsx-Sheet1-Unnamed_11
Genes (50): AKR1B10, AKR1C2, ATP1B3, ATP6V1F, BASP1, CALML3, COX8A, CSTB, EIF4EBP1, FABP5, FTH1, FTL, GAGE2A, GJA1, GPNMB, GPX2, GPX4, HSPB1, ID1, IGFBP2, KRT14, KRT15, KRT16, KRT17, KRT19, KRT5, KRT6A, LY6D, MIF, MRPL36, MT1X, NDUFA1, NDUFS5, NDUFS6, OST4, PDLIM1, PLP2, PPDPF, PPP1R14B, ROMO1, S100A10, S100A2, S100A6, SFN, SLC2A1, TMEM54, TNFSF10, TRMT112, TXN, WDR83OS

Column: Table2.xlsx-Sheet1-Unnamed_12
Genes (50): ADISSP, BANF1, CCDC85B, CD320, CDKN3, CENPW, CKLF, CKS1B, CKS2, COX8A, DAD1, EIF4EBP1, FBL, FTH1, FTL, GAGE2A, GGCT, GPX2, GSTO1, IFITM3, IGFBP6, IGFBP7, KRT14, KRT17, KRT6A, LDHB, LGALS1, LY6E, MIF, MRPL12, MT2A, NDUFA1, NDUFB7, NDUFS5, NDUFS6, NUDT1, PCNA, PTTG1, S100A10, S100A2, S100A6, SRM, TIMM10, TK1, TMEM160, TPX2, TRMT112, TXN, UBE2C, UBE2T

Column: Table2.xlsx-Sheet1-Unnamed_13
Genes (50): ADIRF, AKR1B10, AKR1C1, AKR1C3, ALDH3A1, ATP1B3, ATP6V1F, C19orf33, CALML3, CBR1, CES1, COX8A, CYC1, DAD1, FABP5, FTH1, FTL, GAGE2A, GPX2, GSTO1, HMGN3, HSPB1, IGFBP2, KRT14, KRT17, KRT19, KRT5, KRT6A, LDHB, MIF, MRPL41, MT1X, NDUFA1, NDUFB7, NDUFS5, NDUFS6, NENF, NICOL1, OST4, PRDX2, PTGR1, ROMO1, S100A10, S100A2, S100A6, SF3B5, SFN, TIMM8B, TMEM14A, TXN

Column: Table2.xlsx-Sheet1-Unnamed_14
Genes (49): ADIRF, ANXA1, C19orf33, CALML5, CAPNS2, CD24, CEBPB, CITED4, CLDN1, CLTB, CSTA, CSTB, DEFB1, FABP5, FTH1, FTL, GJB2, HSPB1, IL1RN, IL36G, KRT13, KRT14, KRT16, KRT17, KRT6A, KRT6B, KRT6C, LCN2, LY6D, LYPD3, PHLDA2, PI3, PPDPF, RHCG, RHOD, S100A10, S100A14, S100A6, S100A8, S100A9, SERPINB1, SERPINB3, SERPINB4, SFN, SLPI, SPRR1B, SPRR2A, TMEM54, TXN

Column: Table2.xlsx-Sheet1-Unnamed_15
Genes (49): ADM, ANXA1, AREG, ATF3, AVPI1, BBC3, BTG2, CEBPB, CEBPD, CITED4, CKS2, CRYAB, DDIT3, DDIT4, DUSP1, DUSP2, EGR1, FOS, FOSB, FOSL1, GADD45A, GADD45B, GADD45G, HCAR2, HES1, HSPA1A, HSPA1B, HSPA6, ID1, ID3, IER2, IER3, JUNB, JUND, KLF2, MMP10, NFIL3, NFKBIA, NRARP, PMAIP1, PPP1R15A, PTHLH, RGCC, RHOB, RPL22L1, SERTAD1, ZFAND2A, ZFP36, ZNF622

Column: Table2.xlsx-Sheet1-Unnamed_16
Genes (50): ANXA1, AQP3, ATF3, CALML3, CD74, CSTA, CSTB, CXCL14, DUSP1, EGR1, FABP5, FOS, FOSB, FTH1, FTL, HLA-DRA, HSPA1A, HSPA1B, HSPB1, IER2, IER3, IFI27, IFI6, IFITM3, ISG15, JUNB, JUND, KRT13, KRT14, KRT16, KRT17, KRT5, KRT6A, KRT6B, KRT6C, LY6D, LY6E, MT2A, NFKBIA, PPP1R15A, S100A10, S100A14, S100A2, S100A6, S100A8, S100A9, SCO2, SFN, TXN, ZFP36

Column: Table2.xlsx-Sheet1-Unnamed_17
Genes (50): ANP32B, BANF1, BST2, C12orf75, C19orf33, CAV1, CCDC85B, CDKN2A, CENPW, CKS1B, CKS2, COX8A, CXCL14, DAD1, DGCR6L, ERH, FTH1, FTL, GPX4, GSTO1, IFI6, IFITM3, ISG15, KRT14, KRT17, LDHB, LY6E, MRPL41, MT1E, MT2A, NDUFA1, NDUFB10, NDUFB7, NDUFS5, NDUFS6, OST4, PFDN2, PLP2, PPDPF, PPP1R14B, PSMB3, S100A10, S100A2, S100A6, SDF2L1, TIMP1, TMEM14C, TRMT112, WDR83OS, YDJC

Column: Table2.xlsx-Sheet1-Unnamed_18
Genes (50): ALDH3A1, ATP6V1F, BRK1, C19orf33, CAPNS2, CHCHD10, COX14, COX8A, CSTA, CSTB, DAD1, DAPL1, EBPL, EIF4EBP1, FABP5, FOS, HMGN3, HSPA1A, IER3, JUNB, KRT13, KRT5, LY6D, MIF, MRPL41, MT1X, NDUFA1, NDUFB7, NDUFS5, NDUFS6, NFKBIA, OST4, PEBP1, PHLDA2, PPP1R14B, PTGR1, PTN, RPL22L1, S100A10, S100A14, S100A2, S100A8, S100A9, SERPINB1, SF3B5, SFN, SPINK5, TMEM238, TXN, WDR83OS

Column: Table2.xlsx-Sheet1-Unnamed_19
Genes (50): AKR1B10, AQP3, ATP6V1F, BST2, C19orf33, CAPNS2, COX8A, CRABP2, DAD1, DEFB1, EIF4EBP1, FABP5, FGFBP1, GTF3C6, ID1, IFI6, ISG15, KRT14, KRT16, KRT5, KRT6A, KRT6B, KRT6C, KRTDAP, LGALS7B, LY6D, MRPL41, NDUFA1, NDUFB7, NDUFS5, NDUFS6, OST4, PFDN2, PHLDA2, PLP2, POLR2I, PSMB3, PYCARD, RPL22L1, S100A14, S100A2, S100A6, S100A8, S100A9, SF3B5, SFN, SLPI, SPRR1B, TIMM8B, TXN

Column: Table2.xlsx-Sheet1-Unnamed_20
Genes (50): ANXA1, CALML3, CD24, CDA, CLIC3, CNFN, CST6, CSTA, CSTB, FABP5, FAM25A, GJB2, HSPB1, IFI27, IFI6, IGFL1, ISG15, IVL, KLK7, KRT13, KRT14, KRT16, KRT17, KRT6A, KRT6B, KRT6C, KRTDAP, LY6D, LYNX1, PPDPF, RHCG, S100A10, S100A12, S100A14, S100A6, S100A7, S100A8, S100A9, SBSN, SERPINB3, SFN, SLPI, SLURP1, SPINK5, SPRR1B, SPRR2A, SPRR2D, SPRR2E, SPRR3, TXN

Column: Table2.xlsx-Sheet1-Unnamed_21
Genes (50): ATP1B3, BST2, C19orf33, CALML3, CAV1, CENPW, COL17A1, COX8A, CXCL14, FABP5, FTH1, FTL, HSPB1, IFI27, IFITM3, IGFBP2, IGFBP6, ISG15, KRT14, KRT15, KRT16, KRT17, KRT5, KRT6A, LDHB, LGALS1, LY6E, MIF, MT1E, MT1X, MT2A, NDUFA1, NDUFB7, NDUFS5, NDUFS6, PDLIM1, PPP1R14B, PTTG1, S100A10, S100A2, S100A6, S100A7, S100A8, S100A9, SFN, SLC7A5, SPRR2A, SPRR2E, TRMT112, TXN

Column: Table2.xlsx-Sheet1-Unnamed_22
Genes (50): ANXA1, AQP3, BST2, C19orf33, CALML3, CEBPB, CITED4, CNFN, CSTA, CSTB, DEFB1, FABP5, FTH1, FTL, GJB2, HSPB1, IER3, IFI27, IFI6, ISG15, KRT14, KRT16, KRT17, KRT5, KRT6A, KRT6B, KRT6C, KRT75, KRTDAP, LGALS1, LGALS7, LGALS7B, LY6D, LYPD3, PI3, S100A10, S100A14, S100A2, S100A6, S100A7, S100A8, S100A9, SBSN, SFN, SLPI, SPRR1B, SPRR2A, SPRR2D, SPRR2E, TXN

Column: Table2.xlsx-Sheet1-Unnamed_23
Genes (50): AKR1B10, C19orf33, CALML3, CAPNS2, CBR3, COX8A, CSTA, CSTB, FABP5, FGFBP1, HLA-DRA, HSPB1, ID1, IER3, IFI27, KRT13, KRT14, KRT16, KRT5, KRT6A, KRT6B, KRT6C, KRTDAP, LGALS7, LGALS7B, LY6D, NDUFA1, NDUFB7, NDUFS5, NDUFS6, NMU, OST4, PHLDA2, RAB25, RPL22L1, S100A10, S100A14, S100A2, S100A6, S100A7, S100A8, S100A9, SBSN, SF3B5, SFN, SLPI, SPRR1B, SPRR2A, TIMM8B, TXN

Column: Table2.xlsx-Sheet1-Unnamed_24
Genes (50): ADIRF, ANXA1, CD24, CDA, CLIC3, CNFN, CRCT1, CST6, CSTA, CSTB, DEFB4A, FAM25A, IFI27, KLK12, KLK7, KRT13, KRT16, KRT17, KRT6A, KRT6B, KRT6C, KRTDAP, LCE3D, LCN2, LYNX1, NCCRP1, PI3, PRSS3, RHCG, S100A10, S100A12, S100A14, S100A6, S100A7, S100A8, S100A9, SBSN, SERPINB3, SLPI, SLURP1, SPINK5, SPRR1A, SPRR1B, SPRR2A, SPRR2B, SPRR2D, SPRR2E, SPRR2F, SPRR2G, SPRR3

Column: Table2.xlsx-Sheet1-Unnamed_25
Genes (50): ABRACL, BANF1, CCDC167, COX14, DAD1, DNPH1, DPM3, ECHS1, EMC6, ERH, GTF3C6, HIGD2A, LAGE3, LSM10, LSM2, MRPL12, MRPL14, MRPL15, MRPL36, MRPL40, MRPL41, MRPL47, MRPL54, MRPS12, MRPS34, NDUFA8, NICOL1, NME3, NPM3, PFDN2, POLR2G, POLR2J, POLR2K, POP7, PRDX4, RNF181, RPL26L1, RRAGA, RRAS, SF3B5, SNRPC, SRM, TIMM10, TMEM126A, TMEM141, TMEM160, TMEM179B, TMEM238, TMEM256, ZNF593

Column: Table2.xlsx-Sheet1-Unnamed_26
Genes (50): ANXA1, CD24, CDA, CLIC3, CNFN, CRCT1, CRNN, CST6, CSTA, CSTB, CXCL17, DEFB1, FABP5, FAM25A, HSPB1, IFI27, ISG15, KRT13, KRT14, KRT16, KRT6A, KRT6B, KRT6C, KRTDAP, LCN2, LYNX1, MAL, PDZK1IP1, RHCG, S100A10, S100A12, S100A14, S100A7, S100A8, S100A9, SBSN, SERPINB1, SERPINB3, SFN, SLPI, SLURP1, SPINK5, SPRR1B, SPRR2A, SPRR2D, SPRR2E, SPRR3, SULT2B1, TGM3, TXN

Column: Table2.xlsx-Sheet1-Unnamed_27
Genes (50): ANP32B, BANF1, BIRC5, C12orf75, CCNB1, CDC20, CDKN3, CDT1, CENPH, CENPW, CKLF, CKS1B, CKS2, CYC1, DCTPP1, EBP, EIF4EBP1, FBL, FEN1, GGCT, GINS2, GMNN, HES4, HIGD2A, HMGB2, LAGE3, LDHB, LSM2, MAGOH, MIF, MRPS26, MT1E, MT1G, MT2A, NDUFB6, NUDT1, NUSAP1, PAFAH1B3, PCNA, PTTG1, PXMP2, RNASEH2A, SLBP, SNRPC, TIMM10, TK1, TYMS, UBE2C, UBE2T, ZWINT

Column: Table2.xlsx-Sheet1-Unnamed_28
Genes (50): ANXA1, BST2, CALML3, CLTB, COX8A, CSTA, CSTB, DUSP1, FABP5, FOS, FTL, HLA-DRA, HSPA1A, HSPB1, IER3, IFI27, IFI6, IFITM3, JUNB, KRT13, KRT14, KRT16, KRT5, KRT6A, KRT6B, KRT6C, LGALS7, LGALS7B, LY6D, MT1X, MT2A, NDUFA1, NDUFB7, NDUFS5, NFKBIA, OST4, PLP2, RHOV, S100A10, S100A14, S100A2, S100A6, S100A7, S100A8, S100A9, SBSN, SFN, SPRR1B, SPRR2A, TXN

Column: Table2.xlsx-Sheet1-Unnamed_29
Genes (50): ADIRF, ANXA1, ATF3, ATP1B3, BTG2, COX8A, CSTA, CXCL14, DUSP1, FOS, FOSB, FTH1, FTL, HES1, HIGD2A, HSPA1A, HSPA1B, HSPB1, IER2, IER3, IFITM3, JUNB, JUND, KRT13, KRT14, KRT15, KRT5, KRT6A, LDHB, LY6D, MT1E, MT1X, MT2A, NDUFS5, NFKBIA, OST4, PPP1R15A, PTMS, RPS4Y1, S100A10, S100A14, S100A2, S100A6, S100A8, S100A9, SFN, SPRR2A, SPRR3, TXN, ZFP36

Column: Table2.xlsx-Sheet1-Unnamed_30
Genes (50): ADH7, ANXA1, AQP3, ATP6V1F, C19orf33, CALML3, CAPNS2, CLIC3, COX7A1, COX8A, CSTA, CSTB, DAPL1, FABP5, FGFBP1, HSPB1, IER3, KLK11, KRT13, KRT14, KRT16, KRT6A, KRT6B, KRT6C, KRTDAP, LGALS7, LGALS7B, LY6D, LYPD3, NDUFA1, NDUFB7, NDUFS5, NDUFS6, NMU, OST4, PHLDA2, PPDPF, PTGR1, S100A10, S100A14, S100A2, S100A8, S100A9, SBSN, SF3B5, SFN, SLPI, SPRR1B, TIMM8B, TXN

Column: Table2.xlsx-Sheet1-Unnamed_31
Genes (50): ADIRF, BASP1, C19orf33, CCDC85B, COX8A, CSTA, FTH1, FTL, HMGA1, HSPA1A, HSPB1, IER3, IFI27, IFITM3, IGFBP6, KRT14, KRT16, KRT17, KRT19, KRT5, KRT6A, KRT6B, LAMB3, LGALS1, MIF, MMP1, MMP10, MT2A, NDUFA1, NDUFB10, NDUFS5, NDUFS6, OST4, PI3, PLEK2, PPP1R14B, PTMS, RBP1, RHOD, ROMO1, S100A10, S100A14, S100A2, S100A6, S100A7, S100A8, S100A9, SFN, SPRR1B, TXN

Column: Table2.xlsx-Sheet1-Unnamed_32
Genes (50): AQP3, ATP1B3, C19orf33, CALML3, COX8A, CSTA, FABP5, FGFBP1, FTH1, HSPB1, IGFL1, KRT1, KRT14, KRT16, KRT17, KRT5, KRT6A, KRT6B, KRT6C, KRT75, KRTDAP, LGALS7B, LY6D, MIF, MRPL12, MRPL14, MRPS34, NDUFB10, NDUFB7, NDUFS5, NDUFS6, PI3, PSMB3, PYCARD, ROMO1, S100A10, S100A14, S100A2, S100A6, S100A7, S100A8, S100A9, SF3B5, SFN, SLPI, SPRR1B, TIMM10, TIMM13, TXN, ZNF593

Column: Table2.xlsx-Sheet1-Unnamed_33
Genes (50): AKR1B10, ANXA1, C19orf33, CALML3, CLTB, COX8A, CRYAB, CSTA, CSTB, FABP5, FOS, GJB2, HSPB1, IER3, IFI27, KRT14, KRT16, KRT17, KRT5, KRT6A, KRT6B, KRT6C, KRTDAP, LGALS7B, LY6D, MIF, MRPL41, NDUFB7, NDUFS5, OST4, PI3, PPDPF, PRDX2, ROMO1, RPL22L1, S100A10, S100A14, S100A2, S100A6, S100A7, S100A8, S100A9, SBSN, SERPINB1, SFN, SLPI, SPRR1B, SPRR2A, TIMM8B, TXN

Column: Table2.xlsx-Sheet1-Unnamed_34
Genes (50): ADIRF, ANXA1, C19orf33, CALML3, CALML5, CD24, CDA, CDSN, CLIC3, CNFN, CRCT1, CST6, CSTA, CSTB, FABP5, FAM25A, GJB2, HSPB1, IER3, IVL, KLK10, KLK5, KLK7, KRT1, KRT14, KRT16, KRT17, KRT6A, KRT6B, KRT6C, KRTDAP, PI3, PRR9, ROMO1, S100A10, S100A12, S100A14, S100A6, S100A7, S100A8, S100A9, SBSN, SERPINB3, SFN, SLPI, SPRR1B, SPRR2A, SPRR2D, SPRR2E, SULT2B1

Column: Table2.xlsx-Sheet1-Unnamed_35
Genes (50): ANP32B, APEX1, ATP1B3, BANF1, CAV1, CENPW, CKS1B, COX8A, CXCL14, DCTPP1, ERH, FGFBP1, FTH1, FTL, GGCT, HSPB1, IFITM3, KRT14, KRT16, KRT17, KRT19, KRT5, KRT6A, LDHB, LY6E, MIF, MRPL12, MRPS34, MT1E, MT1X, MT2A, NDUFA1, NDUFB10, NDUFB7, NDUFS5, NDUFS6, PCNA, PPP1R14B, PSMB3, PTMS, ROMO1, S100A10, S100A2, S100A6, S100A7, S100A8, S100A9, SF3B5, SFN, TIMM10

Column: Table2.xlsx-Sheet1-Unnamed_36
Genes (50): ADIRF, ALKBH7, ANXA1, ATP6V1F, C12orf57, C19orf33, CHCHD10, COX8A, CUTA, DAD1, DEFB1, ERH, FOS, FTH1, FTL, GPX4, HES1, HIGD2A, HSPA1A, HSPB1, JUND, KRT14, KRT18, KRT19, KRT7, LCN2, LDHB, MRPL41, MT1X, MT2A, NDUFA1, NDUFB10, NDUFB7, NDUFS5, NDUFS6, OST4, PEBP1, PPDPF, PRDX2, S100A10, S100A2, S100A6, SF3B5, SLPI, TFF3, TSTD1, TXN, WDR83OS, WFDC2, ZG16B
